Paper: PMC4951507
Gene lists read by software from the paper's tables and supplementary files (Rummagene). Names were converted to human gene symbols, whatever the organism studied; row order is not kept.

Column: 18_2016_Article_2218.nxml--FA_protein
Caption: These **1**  FA proteins identified to date, their synonyms, size and function–BRCA2XRCC9BRIP1, BACH1PALB2RAD51CSLX4ERCC4, XPFRAD51BRCA1UBE2T
Genes (19): FANCF, RAD51C, BRIP1, FANCE, PALB2, UBE2T, FANCM, FANCA, ERCC4, RAD51, FANCB, FANCG, FANCD2, FANCL, BRCA1, BRCA2, FANCI, SLX4, FANCC

Column: 18_2016_Article_2218.nxml--Synonym
Caption: These **1**  FA proteins identified to date, their synonyms, size and function–BRCA2XRCC9BRIP1, BACH1PALB2RAD51CSLX4ERCC4, XPFRAD51BRCA1UBE2T
Genes (8): BRCA1, BRCA2, FANCG, UBE2T, SLX4, PALB2, RAD51C, RAD51
